Source: Rummagene, which extracts columns of genes from supplementary tables. Genes are given as human symbols even where the study used another organism, and not in the table's order.

Genes (1035): AADAC, AANAT, ABCA1, ABCC4, ABCC6, ABCG2, ABHD5, ABL1, ABR, ACACA, ACCS, ACE, ACE2, ACSS2, ACTA2, ADAM11, ADAM17, ADAM30, ADAMTS1, ADAMTS7, ADIPOR2, AFAP1, AFM, AFP, AGA, AGAP4, AGT, AGTR1, AHR, AKR1B1, AKT1, AKT2, ALCAM, ALDOA, ALG1, ALG2, AMD1, AMH, ANGPTL4, AOX1, APAF1, APC, APEX1, API5, APLN, APOA1, APOD, APOE, APP, APPBP2, APRT, AQP1, AR, ARPC3, ARPP19, ASCL2, ASGR1, ASPRV1, ASTN2, ATF3, ATG7, ATM, ATP1B1, ATP1B2, ATP2A2, ATP5MC1, ATP6AP1, ATP7A, ATXN1, AURKA, AURKB, AXIN1, AXL, B3GAT1, B3GNT9, BACE1, BAK1, BAX, BBC3, BCAR1, BCL11A, BCL11B, BCL2, BCL2L1, BCL2L11, BCL9, BCR, BCS1L, BDNF, BECN1, BEND3, BGLAP, BHLHE41, BICD2, BIRC2, BIRC3, BIRC5, BLID, BMI1, BMP2, BMP4, BMP6, BMP7, BMPR2, BNC2, BRAF, BRCA1, BRCA2, BRD2, BRD4, BRD7, BSG, BTC, BTG3, BTK, BTRC, C1GALT1C1, C4BPA, C5, CA5A, CACNA1C, CACNA2D1, CACNB1, CALR, CASP3, CASP8, CASP9, CBL, CBX7, CCDC6, CCK, CCL11, CCL2, CCL20, CCL3, CCL4, CCL5, CCN2, CCNB1, CCND1, CCND2, CCND3, CCNE1, CCNG2, CCRL2, CCS, CCT4, CD1B, CD24, CD27, CD34, CD4, CD40LG, CD44, CD47, CD5, CD63, CD68, CD74, CD79A, CD80, CD81, CD82, CDA, CDAN1, CDC25A, CDC42, CDC6, CDH1, CDH2, CDK2, CDK4, CDK6, CDKN1A, CDKN1B, CDKN1C, CDKN2A, CDKN2AIP, CDKN2B, CDKN3, CDT1, CEACAM4, CEACAM5, CEBPA, CEBPB, CERS2, CFL1, CFLAR, CFP, CHD5, CHEK2, CHIT1, CHRD, CHRDL1, CIC, CIDEA, CISH, CIT, CKB, CLCN3, CLCN5, CLEC4D, CLOCK, CLTC, CMAS, CNP, CNR1, CNR2, CNTF, CNTFR, COL1A1, COL2A1, COL4A2, COMP, CORT, COX4I1, COX4I2, COX6A2, COX8A, CP, CPB1, CPEB3, CPT1A, CPT1B, CRABP1, CREB1, CRH, CRHBP, CRIM1, CRK, CRP, CRTC3, CRX, CRY1, CRY2, CSAD, CSNK1A1, CSNK2A2, CTLA4, CTNNB1, CTRL, CUL3, CUL4B, CXCL1, CXCL10, CXCL12, CXCL2, CXCL8, CXCR3, CXCR4, CYLD, CYP19A1, CYP26B1, CYP27A1, CYP7B1, DAB2, DBP, DDC, DDIT3, DDX3X, DDX41, DEGS1, DES, DGCR8, DHCR7, DHX9, DICER1, DIO2, DIO3, DKK1, DLC1, DLK1, DMD, DMRT1, DNAJB2, DNAJB4, DNLZ, DNMT1, DNMT3A, DNMT3B, DNTT, DRAM1, DROSHA, DUSP1, DUSP4, DUSP9, DUX4, E2F1, E2F2, E2F3, EAPP, EBP, EDN1, EDN2, EDNRB, EEIG1, EGF, EGFR, EGR1, EGR2, EHMT1, EI24, EIF2AK3, EIF2B5, EIF4E, ELAVL1, ELK1, EN1, ENG, ENO2, EPCAM, EPHA1, EPHA2, EPHA3, EPHA4, EPHA5, EPHB2, EPM2A, EPO, ERBB2, ERBB3, ESR1, ESR2, ETS1, ETS2, ETV3, ETV5, EZH2, F2R, F8, FABP2, FABP3, FADD, FAM50A, FAP, FASLG, FASN, FBL, FBRS, FBXW11, FBXW7, FEZF2, FGF2, FGFR1, FGFR2, FGFR3, FHIP2B, FIS1, FLT1, FLT3, FLT4, FMNL2, FMO1, FOSB, FOXA1, FOXA2, FOXJ2, FOXJ3, FOXM1, FOXO1, FOXO3, FOXO4, FOXP1, FOXP3, FOXP4, FOXQ1, FRA10AC1, FRMPD4, FUS, FUT1, FUT8, FUZ, FYRD1, FZD2, FZD4, GAA, GABARAPL1, GABBR1, GABPA, GALNS, GALNT3, GAPDH, GATA1, GATA2, GATA4, GBA1, GBP1, GCLC, GDF3, GDF6, GFAP, GFM1, GFRA2, GHRHR, GK, GLI1, GLP1R, GMNN, GNAI1, GNAI2, GNAS, GORAB, GPC1, GPER1, GPT, GRAMD1B, GRB10, GRB2, GRB7, GRHL3, GSK3B, GSTP1, HAND1, HAND2, HAS1, HAVCR1, HDAC11, HDAC3, HDAC4, HDAC9, HDGF, HES1, HES5, HEY1, HGF, HGS, HIF1A, HIPK2, HK2, HLA-E, HLA-F, HLA-G, HLCS, HM13, HMGA2, HMGB1, HMGB3, HMGCS2, HMOX1, HNF1A, HNF4A, HNRNPA1, HNRNPD, HOXA1, HOXA10, HOXA9, HP, HR, HS6ST2, HSF1, HSP90AA1, HSP90AB1, HSPA13, HSPB1, HSPB6, HSPD1, HTT, IARS1, IBSP, ICAM1, ID1, ID2, IDH1, IFIT2, IFNAR1, IFNG, IGF1, IGF1R, IGF2, IGF2R, IGFBP3, IGSF1, IKZF3, IL10, IL1A, IL1B, IL2, IL22, IL2RG, IL32, IL4, IL6, IL6R, IL7, IL7R, ILK, ING4, ING5, IRAK1, IRAK4, IRF1, IRS2, ITGA5, ITGAM, ITGB1, ITGB2, ITGB3, ITGB6, JAG1, JAK1, JAK2, JUN, JUNB, JUND, KAT2B, KBTBD8, KCNE1, KCNMA1, KDR, KEAP1, KIF14, KIF22, KIT, KITLG, KLF4, KLF6, KLK3, KLRK1, KMT2A, KPNA2, KRAS, KRT10, KRT18, KRT5, LAMA2, LAMP2, LARP6, LATS1, LATS2, LBR, LCN2, LCP1, LDHA, LEP, LEPR, LGR6, LIF, LIFR, LIN28A, LIN28B, LIN9, LIPE, LMNA, LMTK1, LOX, LPAR1, LPAR3, LPL, LRP1, LRP6, LRPPRC, LRRFIP1, LSM12, MACC1, MAD2L1, MAF, MAP1LC3A, MAP1LC3B, MAP2, MAP3K5, MAP3K7, MAP3K8, MAP3K9, MAPK1, MAPK13, MAPK14, MAPK3, MAPK8, MAPKAPK2, MATR3, MBP, MCF2L, MCL1, MCM10, MCM2, MCM7, MECOM, MECP2, MEFV, MEGF10, MEIS1, MET, MIB1, MICA, MICB, MITF, MKI67, MLH1, MLLT3, MMP1, MMP10, MMP12, MMP13, MMP2, MMP3, MMP9, MNX1, MOBP, MPG, MPZ, MRAS, MRC1, MS4A4E, MS4A6A, MSMO1, MSN, MT-CO2, MT1X, MTA1, MTA2, MTHFR, MTMR11, MTOR, MTTP, MUC1, MUC16, MUC5AC, MVD, MXI1, MYB, MYBPC3, MYC, MYCBP2, MYCN, MYH11, MYO10, MYO1D, MZF1, N4BP2, NAIP, NAPA, NAV2, NAV3, NCAM1, NDC80, NDFIP1, NDUFB2, NDUFB7, NDUFS4, NDUFS5, NDUFV1, NEB, NEDD1, NEDD4L, NELL2, NES, NEURL1, NEUROG2, NF2, NFAT5, NFE2, NFE2L2, NFKB1, NFKBIA, NGEF, NGF, NGFR, NIBAN1, NKAP, NLN, NLRP12, NLRP2, NME1, NOD2, NOG, NOS3, NOTCH1, NOTCH2, NOTCH3, NPAS2, NPPB, NQO1, NR1H4, NR3C1, NR4A3, NR5A1, NRAS, NRP1, NSF, NSRP1, NTF4, OAS1, OAT, OCLN, OGG1, OGT, ONECUT3, OPN1SW, OPTN, OSM, OXCT1, PAPPA, PARP1, PASK, PAX5, PAX6, PAX8, PC, PCDH19, PCNA, PCSK1, PDCD4, PDGFA, PDGFRB, PDK1, PDLIM5, PDX1, PDXP, PECAM1, PFAS, PFKFB2, PFN1, PFN2, PGR, PHB2, PHLPP1, PHLPP2, PI3, PIAS3, PIK3CA, PIK3R1, PINK1, PIP4K2A, PIP4P1, PIP5K1A, PIR, PIWIL1, PIWIL4, PKDREJ, PKLR, PKM, PKN2, PKNOX1, PLA2G4A, PLA2G4B, PLA2R1, PLAT, PLAU, PLCB1, PLCXD1, PLD2, PLIN1, PLK1, PLK2, PLXNA4, PML, PNLIP, PNN, PNPLA2, POLE2, POLQ, POLR3D, POMC, POU5F1, PPARA, PPARG, PPARGC1A, PPP1R12A, PPP2R5A, PPP3CA, PRAME, PRB1, PRC1, PRCC, PREB, PREX2, PRKAA2, PRKAG1, PRKCA, PRKCD, PRKDC, PROK1, PRRT2, PRSS33, PRX, PSD4, PSMC1, PSMD13, PTEN, PTGS1, PTGS2, PTH, PTH1R, PTK2, PTK6, PTPN3, PTPRJ, RAB11FIP1, RAB14, RABEP2, RAC1, RAD1, RAD21, RAF1, RAN, RAPGEF5, RARA, RASL12, RASSF1, RB1, RBFOX3, RBL2, RBM24, RBM38, RBMX, RBMXL1, RC3H1, RDH5, RECK, REL, RELA, REM1, RENBP, REST, RGS8, RHEB, RHOA, RHOC, ROCK1, ROCK2, RPAIN, RPE, RPS19, RPS6, RPS6KA3, RPS6KA4, RPS6KB1, RTL1, RUNX1, RUNX2, RYR2, S100A8, SAFB, SCD, SCN10A, SCN5A, SDHB, SDHC, SELE, SEMA3D, SERPINE1, SET, SETBP1, SETD2, SF3B1, SGCB, SGK1, SH3BP4, SH3GL1, SHBG, SHH, SIK1, SIL1, SIRPA, SIRT1, SIRT7, SKA2, SLAMF7, SLC11A1, SLC17A5, SLC23A2, SLC25A10, SLC2A4, SLC4A4, SLC6A8, SLPI, SLU7, SMAD1, SMAD2, SMAD3, SMAD4, SMAD5, SMAD7, SMO, SNAI1, SNAI2, SNRPN, SOAT1, SOCS1, SOCS3, SOD2, SOD3, SORL1, SOX10, SOX11, SOX12, SOX4, SOX6, SP1, SP3, SP4, SP7, SPAG9, SPESP1, SPINK5, SPRY1, SRC, SRF, SRI, SRSF2, SRSF5, SRY, SSX2IP, ST3GAL4, ST8SIA3, STAT1, STAT3, STAT4, STAT5A, STATH, STC1, STC2, STIM1, STK11, STK33, SYNM, TAC1, TACR1, TARBP2, TBL1X, TBX1, TBX21, TBX3, TBX5, TCEAL1, TCF3, TCL1A, TEC, TECR, TEK, TERF2IP, TET1, TET3, TF, TFF1, TFRC, TG, TGFB1, TGFB2, TGFB3, TGFBR2, THBS1, TIAL1, TIAM1, TIE1, TIMM8A, TIMP1, TIMP2, TIMP3, TJP1, TLR1, TLR3, TLR4, TLX3, TM4SF1, TMF1, TNC, TNF, TNFRSF1A, TNFRSF21, TNFRSF8, TNFSF10, TNFSF9, TNKS2, TNNI3, TNNT2, TNP1, TNRC6A, TOX, TP53, TP53INP1, TP53INP2, TPCN1, TPD52, TRAF2, TRAF3, TRAM1, TRAP1, TRG, TRIM33, TRIM63, TRIP12, TSPAN31, TSPYL2, TUSC2, TWIST1, TWIST2, TWSG1, TXN, TXNIP, TXNRD2, U2AF1, UBC, UBR3, UBXN11, UCP1, UHRF1, ULK1, USP2, VAC14, VASP, VCAM1, VCL, VEGFA, VEGFB, VIL1, VIM, VMP1, VRK2, VSNL1, WARS1, WAS, WDR12, WDR20, WIF1, WNT2B, WWC2, XPO5, YAP1, YBX1, YES1, YWHAH, YY1, ZAP70, ZBTB10, ZBTB4, ZCCHC13, ZDHHC20, ZEB1, ZEB2, ZFYVE9, ZHX2, ZNRF3, ZRANB1, ZWILCH
Column: pone.0177928.s008.xlsx-LC_Genes_from_miRNA-Symbol
Caption: genes known to be associated with the respective disease phenotypes identifies many similar pathways (**S1 File**)  Identified pathways with individual signatures.The table shows all pathways identified with the individual miRNA signatures.(XLSX)  Click here for additional data file

Genes (1273): ABCA1, ABCB6, ABCC3, ABCD1, ABCG1, ABCG2, ABL1, ABL2, ACACA, ACAN, ACE, ACKR3, ACLY, ACP3, ACR, ACSL1, ACSL5, ACSM3, ACSS2, ACTA2, ACTB, ACTG2, ACTN4, ACVR2B, ADA, ADAMTS1, ADAMTS5, ADAR, ADGRL1, ADHFE1, ADM, ADRA1B, ADRA1D, ADRA2A, ADRA2B, ADRB1, ADRB2, AFP, AGER, AGFG1, AGK, AGRP, AHR, AKR1B1, AKT1, AKT2, AKT3, ALCAM, ALDH1A1, ALDH2, ALDH3A2, ALDH3B1, ALDH7A1, ALG2, ALK, ANG, ANGPT1, ANGPT2, ANKRD13A, ANKRD2, AP3S2, APAF1, APC, APCDD1, APEX1, APLN, APOA1, APOBEC3G, APOE, APP, AQP1, AR, ARG2, ARHGAP19, ARHGAP9, ARHGEF1, ARHGEF2, ARHGEF26, ARHGEF7, ARID3A, ARID3B, ARPP21, ARSA, ARSF, ASF1A, ASPSCR1, ATF2, ATF3, ATF4, ATF6, ATG12, ATG2B, ATG7, ATG9A, ATM, ATP1B1, ATP2B1, ATP5F1A, ATP5F1B, ATP5ME, ATP5PF, ATP6AP1, AURKB, AVP, AXIN2, B2M, B3GNT9, BACE1, BAG1, BAG3, BAMBI, BAP1, BAX, BAZ1A, BAZ2A, BBC3, BCAR1, BCL2, BCL2L1, BCL2L11, BCL6, BCL9, BCR, BDNF, BECN1, BEND3, BGLAP, BHLHE22, BIK, BIRC3, BMAL1, BMI1, BMP1, BMP15, BMP2, BMP4, BMP6, BMP7, BMPR2, BRAF, BRCA1, BRD2, BRD4, BST2, BTBD7, BTD, BTG2, BTLA, C1GALT1C1, C4BPA, C5, CA3, CAB39, CACNA1B, CACNA1C, CADM1, CALCR, CALML4, CALR, CALU, CAMK2A, CAMKK2, CAPN3, CARTPT, CASP3, CAST, CAV1, CBLB, CCDC6, CCK, CCL19, CCL2, CCL20, CCL22, CCL28, CCL3, CCL4, CCL7, CCN1, CCN2, CCND1, CCND2, CCND3, CCNE1, CCNK, CCT5, CD14, CD1A, CD1B, CD34, CD36, CD4, CD40, CD40LG, CD44, CD46, CD47, CD5, CD55, CD63, CD79A, CD81, CD8A, CD9, CD99, CDAN1, CDC25A, CDC40, CDC42, CDC50A, CDC7, CDH1, CDH11, CDH2, CDK1, CDK2, CDK4, CDK6, CDKN1A, CDKN1B, CDKN2A, CEACAM5, CEACAM6, CEBPB, CEBPD, CEL, CFD, CFL2, CFP, CGA, CGN, CHD5, CHEK1, CHIT1, CHL1, CHRDL1, CIB1, CLCN3, CLDN1, CLDN2, CLDN3, CLDN4, CLDN7, CLIC6, CLOCK, CLTC, CLU, CMAS, CMBL, COL10A1, COL1A2, COL27A1, COPZ1, CORO1C, COX4I1, COX4I2, COX6A2, COX8A, CP, CPB1, CPEB1, CPT1A, CPT2, CRAT, CREB1, CREBRF, CRIPTO, CROT, CRP, CRTC2, CRYGC, CSAD, CSF1R, CSF2, CSF3, CSNK2A2, CST3, CTBS, CTDSPL, CTNNA1, CTNNB1, CTNNBIP1, CTRL, CTSB, CTSC, CTSL, CX3CL1, CXCL1, CXCL10, CXCL12, CXCL2, CXCL3, CXCL8, CXCL9, CXCR4, CXCR5, CYB5R3, CYP19A1, CYP1A1, CYP27A1, CYP2E1, CYP39A1, CYP4Z1, CYP51A1, DACH1, DAPK1, DAPL1, DBT, DCD, DCHS1, DCX, DDIT3, DDX17, DDX23, DDX5, DECR1, DEFB1, DEGS1, DES, DGCR8, DHFR, DIAPH2, DICER1, DIO3, DIS3L2, DLD, DLK1, DLX2, DLX5, DMD, DMPK, DNAJB7, DNLZ, DNMT1, DNMT3A, DNMT3B, DNTT, DOT1L, DPEP1, DROSHA, DSG2, DSP, DSPP, DUSP1, DUX4, DVL3, E2F1, E2F2, E2F3, E2F6, E2F7, EBF3, EBP, ECT2, EDNRB, EFEMP1, EGF, EGFR, EGR1, EGR2, EHD1, EHF, EIF2AK3, EIF4EBP1, ELANE, ELAVL1, ELAVL3, ELF3, ELK3, ELL, EMX2, ENG, ENO2, ENPEP, EPHA1, EPHA3, EPHA4, EPHB2, ERBB2, ERBB4, ERCC1, ERCC4, ERG, ERI1, ESAM, ESR1, ESR2, ESRRG, ESS2, ETS1, ETV6, EWSR1, EXO1, EXTL3, EZH2, EZR, F7, FABP3, FABP4, FAM89B, FANCB, FAS, FASN, FBL, FBN2, FBXO32, FBXW7, FCGR3A, FES, FFAR4, FGD1, FGF2, FGF21, FGF23, FGF3, FGF5, FGFR1, FGFR2, FGFR3, FGR, FIGN, FKBP5, FLII, FLNA, FLT1, FLT3, FMO3, FN1, FNDC1, FNTB, FOS, FOSB, FOSL1, FOXA1, FOXC1, FOXM1, FOXO1, FOXO3, FOXP2, FOXP3, FRA10AC1, FTH1, FURIN, FUS, FUT1, FZD6, FZD8, GAA, GABPA, GAD2, GADD45A, GALNT1, GALNT7, GAPDH, GAS1, GATA6, GBA1, GCLC, GDF9, GFAP, GFPT2, GHRL, GJA1, GJA4, GLI2, GLI3, GLS, GNA12, GNAI2, GOSR2, GPD1, GPT, GPX1, GPX2, GPX3, GPX4, GRB2, GRB7, GRHL3, GRM1, GSC, GSK3B, GTF2A2, GTPBP2, GYPA, GYPE, GZMB, H2AX, HADHB, HAND1, HAND2, HAS1, HAS2, HAVCR2, HBE1, HBEGF, HDAC4, HDAC8, HDAC9, HECW2, HGD, HGF, HIF1A, HIF1AN, HIPK2, HIPK3, HK2, HLA-C, HLA-E, HLA-G, HLCS, HLF, HM13, HMGA2, HMOX1, HMX1, HNF1A, HNF4A, HNF4G, HNRNPA1, HOXA1, HOXA10, HOXA13, HOXA7, HOXA9, HOXB3, HOXB4, HOXB7, HOXB8, HOXB9, HOXD10, HOXD9, HR, HRAS, HS3ST2, HSD11B1, HSP90AA1, HSPA1B, HSPA5, HSPG2, HTT, IAPP, IARS1, IBSP, ICMT, ID2, IDH1, IDH2, IDS, IFNA1, IFNAR2, IFNB1, IFNG, IFNGR1, IGF1, IGF1R, IGF2, IGF2BP1, IGF2BP3, IGFBP2, IGFBP5, IHH, IKBKG, IKZF2, IKZF3, IL10, IL11, IL11RA, IL13, IL17A, IL17F, IL17RA, IL1A, IL1B, IL2, IL22, IL23A, IL27, IL32, IL34, IL4, IL4R, IL6, IL6R, IMMP2L, INA, ING5, INHBA, INSR, IQGAP1, IRAK1, IRAK4, IREB2, IRF3, IRF4, IRF7, IRS1, IRS2, ISL1, ITGA3, ITGA6, ITGAV, ITGB1, ITGB2, ITGB3, ITPR1, ITSN1, JAG1, JAK2, JUN, JUNB, KCNH1, KCNH2, KCNJ1, KCNJ5, KCNK16, KCNQ5, KDM5B, KEAP1, KHDRBS1, KHSRP, KIF23, KIF5B, KIN, KIT, KITLG, KLF1, KLF17, KLF4, KLHL20, KLK14, KLK15, KLK2, KLK3, KLK4, KMO, KMT2A, KRAS, KRT1, KRT10, KRT14, KRT18, KSR1, KYNU, LAMA2, LAMC1, LCE1B, LDHA, LDHB, LEF1, LEP, LEPR, LHCGR, LIN28A, LIN28B, LIPE, LITAF, LMNA, LMO2, LPO, LPP, LRP2, LRRC24, LSM14A, LTBR, LY6K, MAD2L1, MAFA, MAOB, MAP1LC3A, MAP1LC3B, MAP1LC3C, MAP2, MAP2K1, MAP3K11, MAP3K14, MAP3K2, MAP3K4, MAP3K8, MAP3K9, MAP4K4, MAP6, MAPK1, MAPK3, MAPK4, MAPK8, MAPK8IP2, MAPK9, MAPRE2, MAPT, MBL2, MC4R, MCL1, MDM2, ME3, MECP2, MED13, MEFV, MEIS1, MEIS2, MEOX2, MET, MGLL, MGMT, MIA, MIB1, MITF, MKI67, MLH1, MLPH, MLYCD, MMP12, MMP13, MMP2, MMP7, MMP9, MOCOS, MPL, MRTFA, MSC, MSI1, MSLN, MST1, MSX2, MTA1, MTCH1, MTMR11, MTMR3, MTOR, MTPN, MTUS1, MUC1, MUC16, MUC5AC, MVD, MX1, MXI1, MYB, MYBL2, MYBPC3, MYC, MYCN, MYD88, MYF5, MYH4, MYH6, MYH7, MYOCD, MYOD1, NANOG, NCK2, NCKIPSD, NCOR2, NCSTN, NDC80, NDN, NDOR1, NDUFB2, NDUFB7, NDUFS4, NDUFS5, NDUFV1, NEB, NELFCD, NES, NEU1, NEURL1, NEUROD1, NEUROD4, NEUROG2, NF1, NF2, NFATC2, NFE2L2, NFIB, NFKB1, NFKB2, NGF, NHLH1, NID1, NIN, NKX2-1, NKX3-1, NLRP12, NLRP6, NME1, NME2, NMI, NMT1, NOB1, NOD2, NOS1, NOS2, NOS3, NOTCH1, NOTCH2, NOX4, NPM1, NPNT, NPPB, NPR1, NPR3, NPS, NPY1R, NPY5R, NQO1, NR1H3, NR1H4, NR1I2, NR2F2, NR3C1, NR4A3, NRAS, NRF1, NRG1, NRN1, NRP1, NTRK2, NTS, NUAK1, NUAK2, NUCKS1, NUCLEOLIN, NUDC, NUP42, NXF1, OCLN, ODC1, ONECUT1, OPN1SW, OPN3, OPRM1, OSTF1, OTX2, P2RX4, P2RX7, P4HB, PAK4, PANK3, PAPPA, PARP1, PAX4, PAX6, PBX2, PCBP4, PCK2, PCNA, PDCD4, PDE1B, PDE7A, PDF, PDGFA, PDGFB, PDGFRA, PDK1, PDLIM5, PDLIM7, PDPN, PDX1, PDXP, PDYN, PECAM1, PFKFB4, PGAM2, PGC, PGR, PHLPP1, PHOX2B, PI3, PIK3CA, PIK3CG, PIK3IP1, PIK3R1, PIK3R2, PIM1, PIP4K2A, PITPNC1, PITX3, PIWIL1, PKDREJ, PKHD1, PKM, PLA2G4A, PLAG1, PLAU, PLCG1, PLCXD1, PLEKHG5, PLG, PLIN1, PLK1, PML, PNN, PNO1, PNPLA2, POMC, POR, POU5F1, PPARA, PPARD, PPARG, PPARGC1A, PPARGC1B, PPIA, PPM1K, PPP1CA, PPP1R12A, PRB1, PRCC, PRDM1, PRDM16, PRKAA1, PRKAA2, PRKAG2, PRKCA, PRKCE, PRKCH, PRKDC, PRL, PRLR, PROC, PROM1, PRPS2, PRRT2, PRSS27, PSEN1, PSMA1, PSMA7, PSMD1, PTBP1, PTCH1, PTCRA, PTEN, PTGS1, PTGS2, PTH1R, PTHLH, PTK2, PTK2B, PTPN1, PTPN11, PTPN12, PTPN22, PTPRC, PTPRJ, PTPRM, PTPRN, PTX3, RAB18, RAB22A, RAB40B, RABEP2, RAC1, RACGAP1, RAD50, RAD51, RAF1, RAG2, RAN, RANBP10, RAP1B, RAP2B, RAPGEF5, RARA, RASA1, RASD1, RASGRP1, RASGRP3, RASSF1, RB1, RBFOX3, RBL2, RBM14, RBM24, RBMS1, RBMX, RBX1, RCHY1, RDX, REL, RELA, RELB, REM1, RENBP, REST, RET, RETN, RGS2, RGS5, RHOA, RHOC, RHOH, RNF144B, RNF34, RO60, ROBO1, RPAIN, RPE, RPL23A, RPL38, RPN2, RPS11, RPS14, RPS15, RPS19, RPS6, RPS6KA3, RPS6KB1, RRM1, RSU1, RTEL1, RTN1, RUNX1, RUNX1T1, RUNX2, S100A8, S100P, SAGE1, SAMHD1, SARDH, SBNO1, SCARB1, SCD, SCN2A, SCN5A, SCYL1, SDHC, SEC23A, SELENOK, SELENON, SEMA3A, SEPHS2, SERPINA1, SERPINE1, SET, SETBP1, SETD2, SF3B1, SGCB, SGK1, SH2B3, SH3BP4, SH3GL1, SHC1, SHH, SIK1, SIL1, SIRT1, SIRT6, SIX1, SKIL, SLAMF7, SLBP, SLC12A9, SLC13A5, SLC16A2, SLC17A5, SLC18A3, SLC1A2, SLC25A18, SLC25A6, SLC26A3, SLC2A4, SLC31A1, SLC39A6, SLC51A, SLC51B, SLC7A5, SLCO1B3, SLIT1, SLPI, SMAD1, SMAD2, SMAD3, SMAD4, SMAD7, SMARCA1, SMARCA5, SMARCC1, SMARCD1, SMN1, SMO, SMURF2, SNAI1, SNAI2, SNRPE, SOAT1, SOCS2, SOD1, SOST, SOX10, SOX11, SOX2, SOX4, SOX5, SOX6, SOX9, SP1, SP7, SPARC, SPATA2, SPI1, SPN, SPP1, SPRY1, SPRY2, SPTA1, SPTBN1, SRC, SRSF1, SRSF2, ST3GAL4, STARD13, STAT1, STAT3, STAT5A, STAT6, STATH, STAU1, STIM1, STK11, STMN1, STS, SUFU, SWAP70, TAB3, TAF9, TAF9B, TAP1, TAP2, TARBP2, TBX1, TBX2, TBX21, TBX3, TBX5, TCAP, TCF12, TCF21, TCF3, TCF4, TCF7, TCF7L2, TEC, TES, TET1, TET3, TF, TFAM, TFAP2A, TFAP2C, TFF2, TFF3, TFRC, TG, TGFB1, TGFB2, TGFB3, TGFBR1, TGFBR2, TGIF1, THAP2, THBS1, THOP1, THPO, THRA, THY1, TIMM8A, TIMP1, TIMP2, TIMP3, TLE4, TLN1, TLN2, TLR1, TLR3, TLR4, TLR9, TMEM45B, TMEM8B, TMPRSS3, TNF, TNFRSF10B, TNFRSF10C, TNFRSF11A, TNFRSF11B, TNFRSF25, TNFSF10, TNFSF11, TNFSF12, TNP1, TOB1, TOB2, TP53, TP53BP1, TP53INP1, TP53INP2, TPM3, TPR, TRA2B, TRADD, TRAF2, TRAF6, TRAM1, TRAP, TRAT1, TREX1, TRG, TRIB2, TRIM22, TRIM23, TRIM25, TRIM63, TRIM71, TRIP12, TRPM1, TRPM3, TRPM7, TSHZ1, TTN, TUSC2, TUT1, TUT7, TWIST1, TXN, TXNIP, TYMS, TYRP1, U2AF1, UBC, UBE2B, UCP1, ULK1, UMOD, UROD, USF2, USP24, USP47, USP9X, VAMP2, VCAM1, VDR, VEGFA, VEGFC, VHL, VIL1, VIM, VLDLR, VNN2, VPS26A, VWF, WFS1, WIF1, WNK1, WNT1, XAF1, XIAP, XRCC6, XRN1, YAP1, YME1L1, YY1, ZAP70, ZBTB22, ZBTB7A, ZDHHC1, ZEB1, ZEB2, ZGLP1, ZHX2, ZMPSTE24, ZP3, ZSWIM2
Column: pone.0177928.s008.xlsx-HBV_Genes_from_miRNA-Symbol

Paper: PMC5435338 (part 1 of 2)
